Paper: PMC8380679
Source: Rummagene, which extracts columns of genes from supplementary tables. Genes are given as human symbols even where the study used another organism, and not in the table's order.

Column: v1.xml-Table_1-Gene_Symbol
Genes (12): THRA, GAPDH, SLC16A2, SLCO4A1, DIO2, YWHAZ, SLC5A5, SDHA, DIO3, SLC16A10, THRB, SLC10A1
